Paper: PMC11696608
Source: Rummagene, which extracts columns of genes from supplementary tables. Genes are given as human symbols even where the study used another organism, and not in the table's order.

Column: 41598_2024_Article_83993.nxml-Table_1-Gene
Genes (7): GAPDH CYP7B1 ABCA1 MMP3 CH25H SOX9 MMP13
